Paper: PMC12630820
Gene lists read by software from the paper's tables and supplementary files (Rummagene). Names were converted to human gene symbols, whatever the organism studied; row order is not kept.

Column: 41598_2025_24506_MOESM1_ESM.docx-2-Primer_name
Genes (5): GDF15 CXCL1 PPIA TNFRSF10C CXCL8
